Paper: PMC7178590
Gene lists read by software from the paper's tables and supplementary files (Rummagene). Names were converted to human gene symbols, whatever the organism studied; row order is not kept.

Column: 12915_2020_770_MOESM6_ESM.xlsx-Table_6_Fig_5d_e_S4a_d-g-Figure_5d
Caption: within the article (and its additional files). Raw data for experiments with N < **6**  Raw data for graphs with N < 6. Table S5. Raw data for Fig. 1b-d, f. Figure S1c, i, j, l-o, Figure S2h, i. Table S6. Raw data for Fig. 5d, e, Figure S4a, d-g. Table S7. Raw data for Fig. 5g, i, Figure S4c, j, k
Genes (15): ASCL1 CXCR4 DCX FOXA2 FOXG1 GSC MESP1 MIXL1 NANOG PAX6 POU5F1 SOX1 SOX17 SOX2 TBXT

Column: 12915_2020_770_MOESM5_ESM.xlsx-Table_2_Antibodies-Antibodies
Caption: We screened 27 lncRNAs (Additional file **5**)  List of primers, smFISH probes and antibodies. Table S1. Sequence and genomic location of gRNAs and primers used for the generation of CRISPR lines. Table S2. List of antibodies. Table S3. List of RT-qPCR primer sequences. Table S4. List of sequences of smFISH probes
Genes (27): AFP ALB CDH5 FOXG1 GFAP HNF4A ISL1 IVL KRT14 MAP2 MNX1 NANOG NEFH NONO PAX2 PAX6 POU5F1 SERPINH1 SFPQ SIX2 SOX1 SOX2 SOX9 TBR1 TUBB3 VIM WT1
